Paper: PMC10733631 (part 1 of 3)
Gene lists read by software from the paper's tables and supplementary files (Rummagene). Names were converted to human gene symbols, whatever the organism studied; row order is not kept.

Column: JEM_20231487.nxml-Table_1-Upregulated
Genes (13): ANXA2, CD40LG, CITED2, CXCR4, DUSP1, FOSB, GPR183, IL23R, MYC, RPLP0, S100A10, XCL1, ZBTB16

Column: JEM_20231487.nxml-Table_1-Up-_then_downregulated
Genes (16): CASP8AP2, CDC45, CLSPN, DBF4, DCTPP1, EIF5A, HMMR, MCM4, MELK, MTHFD1, NOLC1, PRDX4, RFC3, TOP2A, UHRF1, WDHD1

Column: JEM_20231487.nxml-Table_2-Gene; JEM_20231487_TableS3.xlsx-S3D_Conserved_MAIT1_17_sign-Table_S3D_Conserved_MAIT_17_gene_signature_defined_in_this_study
Genes (16): ATF3, B2M, BATF3, DUSP1, FOS, GZMM, JUN, KLF6, LTB, MACF1, NKG7, NUCB2, PDE4D, RPS25, SH2D1A, TNFAIP3

Column: JEM_20231487_TableS2.xlsx-S2A_Opossum_MAITs-Unnamed_7
Genes (310): ACAA2, ACOT13, ADGRL1, ADPRH, ANKRD12, ANXA2, AP3M2, AP3S1, ARAP2, ARHGAP5, ARID5B, ARPP21, ATF3, B2M, BATF, BCL11B, BCL2L1, BHLHE40, BLK, BRD2, BRD3, BTG2, BTN2A2, CAMK1D, CCDC80, CCP110, CCR4, CCR7, CCR9, CD3G, CD4, CD40LG, CD47, CD74, CD8B, CHD3, CHD9, CISH, CMTM7, CNOT6, COCH, COTL1, COX17, CTSB, CTSS, CUX1, CXCR4, CXXC5, CYP4V2, CYTH4, DDIT4, DHRS7, DHX58, DNAJA1, DNAJA4, DNAJB1, DNMT1, DPP4, DUSP1, EEF1B2, EGR1, ENO3, EPCAM, ESYT2, ETV6, FAAP24, FAM53A, FAM53C, FLNB, FOS, FOSB, FRMD3, FST, FUS, FYB1, GADD45B, GATA3, GIMAP5, GKAP1, GLB1L, GMFG, GNG5, GNPTAB, GPR171, GPR65, GPSM3, GRK3, GRK4, GSE1, GTF2B, GZMA, H3-3B, H4C9, HBEGF, HERC6, HEXIM1, HIPK1, HIVEP1, HIVEP3, HLA-DRA, HMGB2, HMMR, HNRNPA2B1, HS3ST6, HSPA5, HSPA8, ID2, ID3, IER3, IER5L, IFI35, IFIH1, IGF1R, IKZF1, IKZF2, INPP5F, INSR, IQGAP1, IRAK2, IRF1, ISG20, ITGA4, ITGAL, ITGB1, JADE3, JARID2, JUNB, KDM5B, KIF1B, KIF22, KLF6, KPNA4, LAPTM5, LCK, LCP1, LDHA, LEF1, LGALS3, LIG4, LNPEP, LTB, MACF1, MACROH2A1, MAP3K1, MARCKS, MARCKSL1, MAT2A, MBNL1, MCUB, MED13, MEX3B, MNS1, MOV10, MT-ND4, MTSS1, MXD1, MYB, MYCBP2, MYH11, MYH9, MYLIP, MYO1F, N4BP2, NBEAL2, NCALD, NCOA3, NDRG1, NEB, NFATC2, NFATC3, NFKBIZ, NKG7, NLN, NME2, NR1D1, NRROS, NSD2, NUAK1, NUCB2, OSTF1, PAG1, PARVG, PATL2, PCP4L1, PDE6D, PIM1, PLA1A, PLEK, POLG2, POLR2A, PPM1M, PPP1R10, PPP2CA, PRDX2, PREX1, PRKACB, PRKD3, PRKRA, PRXL2B, PSIP1, PSMB8, PSMB9, PSME1, PSME2, PSTPIP1, PTGS2, PYCARD, QPCT, RAG1, RAG2, RASGEF1A, RASL10B, RASL11B, RCSD1, REEP5, RERE, RFTN1, RGCC, RGS1, RGS10, RGS18, RGS6, RND3, RNF213, RPL13A, RPL22L1, RPS12, RPS8, RRP1B, RSAD2, RSRP1, RWDD1, S100A10, S100A4, SAT1, SATB1, SEC61G, SENP6, SERINC5, SESN1, SFRP2, SGTB, SH2D1A, SH3RF1, SLA, SLC27A2, SLC38A2, SLC43A3, SLCO4A1, SLCO5A1, SLIT1, SMARCC1, SNRPE, SNX7, SOX4, SPARC, SPEN, SPOCK2, SPTAN1, SPTBN1, SRSF5, SSBP2, STAT1, STAT4, STMN1, SUSD3, SVBP, TAP1, TAPBP, TCF12, TCF7, TES, TFDP2, TMEM160, TMEM248, TMEM64, TMSB10, TNF, TNFAIP3, TNIK, TNRC18, TNRC6C, TOP2A, TOX, TOX2, TPM3, TRAT1, TUBA4A, TUBB, TUBB4B, TWF2, TXNIP, UCP2, UHRF1, UPF3A, UTRN, VIM, VMP1, VWCE, WARS1, WIPF1, YBX1, ZBTB16, ZBTB18, ZFHX4, ZFP36, ZFP36L2, ZNF827, ZNFX1, ZNRF1

Column: JEM_20231487_TableS2.xlsx-S2B_Cattle_MAITs-Unnamed_7
Genes (1454): ABCC5, ABHD3, ACACB, ACADS, ACAT1, ACAT2, ACOT7, ACSL4, ACSL5, ACSS3, ACTB, ACTG1, ACTN1, ACTN4, ACTR2, ADAM10, ADD3, ADGRE5, ADGRG1, ADGRL1, ADK, ADORA2A, ADRB2, AFAP1L2, AFDN, AGFG2, AGTRAP, AHSA1, AKAP12, AKR1A1, AKR1B1, ALAD, ALDOA, ALG14, ALMS1, ALYREF, ANAPC4, ANLN, ANP32A, ANP32B, ANP32E, ANTXR2, ANXA1, ANXA2, ANXA5, ANXA6, AP1M1, APBB1IP, APC, APEX1, APEX2, APOBEC3H, APOM, APP, AQP3, ARAF, ARAP2, ARFGAP3, ARFRP1, ARGLU1, ARHGAP1, ARHGAP10, ARHGAP4, ARHGDIA, ARHGDIB, ARHGEF39, ARID1A, ARID5B, ARL5A, ARL6IP1, ARPC2, ARPC5, ARPC5L, ARPP21, ARRB2, ASAP1, ASF1B, ASH1L, ASMTL, ASPM, ASXL1, ASXL2, ATAD2, ATAD5, ATF7IP, ATP1A1, ATP1B1, ATP1B3, ATP2B1, ATP4B, ATP5F1B, ATP5F1E, ATP5MC1, ATP5MC2, ATP5MC3, ATP5MK, ATP5PB, ATP6V0A2, ATP6V0E1, ATRX, ATXN7L3B, AURKA, AURKB, AXIN2, B2M, B3GALT2, B4GALT1, BAG6, BARD1, BATF, BAZ1A, BAZ2B, BCAS4, BCL2, BCL2L1, BCL2L11, BCL2L12, BCL3, BCL6, BCOR, BDH2, BDP1, BEND5, BHLHE40, BICDL1, BIN1, BIRC3, BIRC5, BLK, BLM, BMPR2, BNIP3L, BOLA3, BORA, BPTF, BRCA1, BRCA2, BRD8, BRI3BP, BRIP1, BRMS1L, BTG1, BTG3, BUB1, BUB1B, BUB3, BZW1, BZW2, C1QBP, C20orf202, CALCOCO2, CALM1, CALM2, CALM3, CAND1, CAPN2, CARHSP1, CASP6, CAST, CAT, CBLB, CBX1, CBX5, CBX6, CCDC167, CCDC18, CCDC181, CCDC34, CCDC82, CCDC88A, CCHCR1, CCL5, CCNA2, CCNB1, CCNB2, CCND2, CCND3, CCNE2, CCNI, CCP110, CCR4, CCR5, CCR7, CCR9, CCT3, CCT4, CCT6A, CD1B, CD1E, CD2, CD200, CD247, CD2AP, CD37, CD38, CD3D, CD3E, CD4, CD40LG, CD44, CD48, CD52, CD53, CD69, CD7, CD72, CD74, CD79A, CD82, CD84, CD8A, CD8B, CD96, CD99, CDC20, CDC25A, CDC25B, CDC45, CDC6, CDCA2, CDCA3, CDCA7, CDCA7L, CDCA8, CDK1, CDK2, CDK4, CDKN2C, CDKN2D, CDKN3, CEACAM1, CEBPD, CENPA, CENPC, CENPE, CENPF, CENPH, CENPI, CENPK, CENPL, CENPM, CENPN, CENPP, CENPQ, CENPS, CENPT, CENPU, CENPW, CENPX, CEP135, CEP152, CEP162, CEP170, CEP44, CEP55, CEP72, CFAP20, CHAF1A, CHD1, CHD3, CHD4, CHD7, CHRAC1, CHST2, CIBAR1, CIP2A, CIRBP, CIT, CITED2, CKAP2, CKAP2L, CKAP5, CKS2, CLDND1, CLIC4, CLINT1, CLIP1, CLIP3, CLSPN, CLTB, CMC1, CMC2, CMIP, CMTM7, CNOT6L, CNTLN, COMMD1, COPRS, COPZ1, CORO1A, CORO1C, COX14, COX17, COX6B2, COX7A1, COX7A2, CPAP, CPD, CPPED1, CRIM1, CRIP1, CRLS1, CRYBG1, CSF1, CSPP1, CSRP1, CST7, CTC1, CTNNAL1, CTNNBL1, CTSA, CTSH, CUEDC2, CXCL10, CXCR3, CXCR4, CXCR6, CYB5A, CYB5B, CYBA, CYP2U1, CYP4V2, CYSTM1, DAAM1, DAPK1, DAPL1, DBF4, DBN1, DBNDD2, DCK, DDAH2, DDIT4, DDX17, DDX21, DDX39A, DDX5, DDX6, DEK, DENR, DEPDC1, DGKA, DGKZ, DHFR, DHX58, DIAPH3, DLGAP5, DMP1, DNAJC1, DNAJC15, DNAJC9, DNASE2, DNM2, DNMT1, DNMT3A, DOCK1, DOCK5, DOK7, DONSON, DPY19L1, DPY19L4, DPY30, DPYSL2, DSCC1, DSN1, DTL, DTYMK, DUSP2, DUSP4, DUSP6, DUT, DYM, DYNLL1, DYNLT2B, DZIP1, E2F1, E2F7, EBAG9, EBP, ECT2, EDEM1, EEF1A2, EGR1, EID1, EIF1, EIF2AK2, EIF2S2, EIF2S3, EIF3D, EIF3E, EIF3G, EIF3M, EIF4A1, EIF5A, EIF6, ELAPOR2, ELF1, ELL2, ELMO1, EML4, EMP3, ENAH, ENO1, ENO3, ENPP2, ENTPD2, EOMES, EPB41, EPSTI1, ERCC6L, ERH, ERRFI1, ESCO2, ESPL1, ETV6, EVI2A, EVI2B, EVL, EXO1, EZH2, EZR, F2R, FABP3, FAM107B, FAM162A, FAM168B, FANCD2, FANCG, FANCI, FARP1, FBL, FBXO5, FCGR3A, FCGRT, FGD3, FHL2, FKBP11, FKBP5, FLNB, FN1, FNBP1, FNBP1L, FOS, FOSB, FOXM1, FOXN3, FOXO1, FOXP1, FSCN1, FST, FTL, FUS, FUT8, FXYD5, FXYD6, FYB1, FYN, G3BP2, GABARAP, GABARAPL2, GADD45B, GALK1, GALNT3, GALNT7, GAPDH, GATA3, GBP4, GCSH, GDPD5, GGCT, GGTA1, GIMAP4, GIMAP5, GIMAP7, GIMAP8, GINS1, GINS2, GLIPR1, GLIPR2, GLRX2, GMFG, GMNN, GNG10, GNG2, GNG5, GNL3, GNPDA1, GON7, GPI, GPR132, GPR171, GPR183, GPSM2, GRAMD1A, GRAP, GRINA, GRN, GSTM1, GSTT1, GTF2I, GTSE1, GYPC, GZMH, GZMM, H1-2, H2AC11, H2AC25, H2AC4, H2AC6, H2AZ1, H2AZ2, H2BC15, H3-3A, H3-3B, H3C7, HAT1, HAUS3, HAUS4, HAUS8, HBS1L, HCLS1, HCST, HDAC7, HDAC8, HDGF, HDGFL3, HELLS, HERC5, HIBCH, HIF1A, HIRIP3, HIVEP1, HIVEP3, HJURP, HK1, HLF, HM13, HMBOX1, HMCES, HMGA1, HMGB1, HMGB2, HMGB3, HMGN1, HMGN5, HMMR, HNRNPA1, HNRNPA2B1, HNRNPAB, HNRNPD, HNRNPDL, HNRNPF, HNRNPH1, HNRNPLL, HNRNPM, HNRNPUL1, HOMER2, HOPX, HOXA3, HP1BP3, HPCAL1, HPF1, HPRT1, HPSE, HSD17B11, HSD17B12, HSP90AA1, HSP90AB1, HSPA1A, HSPA8, HSPB1, HSPD1, HSPE1, HYPK, IARS2, ICOS, ID1, ID2, ID3, IER2, IFI27L2, IFI44, IFI44L, IFI6, IFIH1, IFNAR2, IFT54, IGF2BP3, IGFBP4, IKBKB, IKZF1, IKZF2, IL23R, IL27RA, IL2RA, IL2RB, IL2RG, IL6R, IL6ST, IL7R, ILF2, ILK, INPP1, INPP4B, INPP5D, INTS1, IQGAP3, IRAK2, IRF2BP2, IRF4, ISG15, ISG20, ITGA6, ITGAE, ITGAL, ITGB1, ITGB2, ITGB3, ITIH5, ITM2B, ITPR2, ITPRID2, IVNS1ABP, JAK1, JAK3, JAML, JARID2, JMJD1C, JMY, JUN, JUNB, JUND, KCNF1, KCNK5, KCNMB4, KDM4B, KDM6B, KHDRBS1, KIF11, KIF14, KIF15, KIF18A, KIF20A, KIF20B, KIF22, KIF23, KIF2C, KIF4A, KIFC1, KIT, KLF13, KLF6, KLHDC1, KLK1, KLRB1, KNL1, KNSTRN, KNTC1, KPNA2, KRAS, KTN1, LAMP3, LAP3, LAPTM5, LAT, LBH, LCK, LCLAT1, LCP1, LCP2, LDHB, LDLR, LEF1, LFNG, LGALS1, LGALS3, LGALS9, LGMN, LIG1, LIMD2, LIN54, LLGL1, LMNB1, LMNB2, LMO4, LPXN, LRRN2, LSM2, LSM4, LTB, LTBP1, LUC7L3, LUZP1, LXN, LY6E, LY75, LYSMD2, MACF1, MAGED2, MAGEF1, MAGOHB, MALT1, MANF, MAP1LC3A, MAP1LC3B, MAP2K1, MAP3K8, MAPKAPK3, MARCKS, MARCKSL1, MAST2, MAT2A, MATK, MATR3, MBOAT1, MBP, MCL1, MCM10, MCM2, MCM3, MCM4, MCM5, MCM6, MCM7, MCUB, MDFIC, MDH1, MDH2, MELK, METTL9, MFNG, MGME1, MGST1, MICOS13, MIF, MIS12, MIS18A, MIS18BP1, MKI67, MLLT3, MND1, MOB3A, MOV10, MPDU1, MPHOSPH9, MPLKIP, MRPL18, MRPL33, MRPL39, MRPL40, MRPL57, MRPS2, MRPS25, MRPS6, MSMO1, MSN, MT-CO1, MT-CYB, MT-ND2, MT-ND3, MT-ND4, MT-ND5, MT-ND6, MT1E, MT2A, MTFR2, MTHFD1, MUTYH, MX1, MXD3, MYADM, MYB, MYBL2, MYC, MYCBP, MYCBP2, MYL12A, MYL6, MYLIP, MYO1F, MYO9B, MZT1, N4BP1, N4BP2, N4BP2L2, NAA20, NAB2, NABP1, NASP, NBEA, NCAPD2, NCAPD3, NCAPG, NCAPG2, NCAPH, NCAPH2, NCEH1, NCOA1, NCR3, NDC80, NDE1, NDFIP2, NDUFB2, NEDD4, NEDD9, NEIL3, NEK2, NEK6, NELFE, NET1, NFE2L3, NFKB1, NFKB2, NFKBIA, NFKBID, NIBAN1, NIFK, NIN, NIPBL, NKG7, NKTR, NME2, NMI, NOL8, NONO, NPAS2, NPDC1, NPM1, NR4A1, NR4A2, NR4A3, NREP, NRM, NSA2, NSD2, NSG1, NSL1, NT5C, NT5DC2, NTAQ1, NUCB2, NUCKS1, NUF2, NUP205, NUPR1, NUSAP1, NXT1, OAT, ODC1, OGN, OLA1, ORAI3, ORC1, ORC6, OSBPL6, OSBPL8, P2RX5, P2RY10, PABPC1, PABPN1, PAFAH1B3, PAGR1, PAK2, PAK6, PAN3, PARD6B, PARK7, PARP1, PARPBP, PAXBP1, PBK, PBRM1, PCLAF, PCNA, PCNT, PDCD1, PDCD4, PDE3B, PDGFB, PDIA3, PDIA6, PDK1, PDK2, PEAK1, PECAM1, PEG10, PELI1, PEX5L, PFDN2, PFDN4, PFKP, PFN1, PGAM1, PGGHG, PGK1, PGM5, PHACTR2, PHB1, PHF19, PHGDH, PI4K2B, PIANP, PIF1, PIK3R1, PIM1, PIM2, PIM3, PIMREG, PITPNB, PKM, PKMYT1, PKP4, PLA2G7, PLAGL1, PLAU, PLCL1, PLEKHA1, PLIN2, PLIN3, PLK1, PLK4, PLP2, PLSCR2, PLSCR3, PMEPA1, PMF1, PML, PNISR, PNN, PNP, PNRC2, POLA1, POLD1, POLD3, POLE2, POLH, POLQ, POMP, PPA1, PPAT, PPDPF, PPIA, PPP1CC, PPP1R12B, PPP1R15A, PPP1R16B, PPP1R7, PPP2R1A, PPP2R5C, PPP2R5D, PPP4R1, PPP5C, PRC1, PRDM1, PRDX1, PRDX2, PRDX6, PRELID1, PREX1, PRF1, PRKAR1A, PRKAR1B, PRKAR2B, PRKCA, PRKCB, PRKCQ, PRR5, PRR5L, PSAP, PSAT1, PSIP1, PSMA5, PSMB8, PSMB9, PSMC3, PSMD5, PSME1, PSME2, PSMG3, PSMG4, PSPH, PSTPIP1, PTGES3, PTH1R, PTMS, PTOV1, PTPN11, PTPN18, PTPN2, PTPN6, PTPRC, PTPRE, PTTG1, PVRIG, PYCARD, PYCR1, PYCR2, QPCT, R3HDM4, RAB10, RAB11FIP2, RAB8B, RAC2, RACGAP1, RACK1, RAD18, RAD21, RAD51AP1, RALBP1, RALGPS2, RAMP1, RAN, RANBP1, RANGAP1, RAP1A, RAP1GDS1, RAP2A, RASA3, RASAL2, RASAL3, RASGEF1B, RASSF1, RASSF3, RBBP4, RBBP7, RBBP8, RBL2, RBM25, RBM47, RCAN3, RCC2, RCN1, RCSD1, RDM1, RDX, REEP4, REL, RELB, RESF1, RETREG1, REV3L, RFC1, RFC2, RFC3, RFC4, RGS1, RGS10, RHNO1, RHOA, RHOH, RIGI, RIN2, RIPK2, RIPOR2, RMI2, RNASEH2A, RNASEH2B, RNF19A, RNF4, ROCK2, RORA, RORC, RPA2, RPA3, RPGR, RPL10, RPL12, RPL13, RPL13A, RPL14, RPL15, RPL17, RPL18, RPL21, RPL22, RPL22L1, RPL23, RPL23A, RPL24, RPL26, RPL27, RPL27A, RPL28, RPL29, RPL3, RPL30, RPL32, RPL34, RPL35, RPL35A, RPL36, RPL36AL, RPL37, RPL37A, RPL38, RPL39, RPL4, RPL5, RPL7A, RPL8, RPL9, RPLP0, RPLP1, RPS10, RPS11, RPS12, RPS13, RPS14, RPS15, RPS15A, RPS16, RPS18, RPS19, RPS2, RPS20, RPS23, RPS24, RPS25, RPS26, RPS27, RPS27A, RPS28, RPS3, RPS3A, RPS5, RPS6KA1, RPS6KA5, RPS8, RPS9, RRM1, RRM2, RSAD2, RTKN2, RTN4, RTP4, RTRAF, RUNX2, RUNX3, RWDD1, S100A10, S100A11, S100A13, S100A4, S1PR1, SAE1, SAMHD1, SAMSN1, SASH3, SAT1, SATB1, SAXO6, SCAND1, SCAPER, SCML4, SDK1, SEC11C, SEC61G, SEH1L, SELL, SELPLG, SEMA4A, SEPHS1, SERBP1, SERP1, SERPINB1, SERPINE2, SESN1, SESTD1, SET, SETX, SF3B1, SF3B5, SFMBT1, SGK1, SGO1, SGO2, SH2D1A, SH3BGRL, SH3BGRL3, SHCBP1, SIGMAR1, SIVA1, SKA2, SKA3, SKAP1, SKIL, SLA, SLAMF7, SLBP, SLC1A5, SLC20A1, SLC25A3, SLC25A4, SLC25A5, SLC25A6, SLC29A1, SLC37A3, SLC38A10, SLC38A2, SLC38A5, SLC4A4, SLC4A7, SLC6A20, SLCO3A1, SLK, SMAD7, SMAP1, SMARCB1, SMARCE1, SMC1A, SMC2, SMC3, SMC4, SMCHD1, SMPD4, SMS, SMTN, SNRPA, SNRPB, SNRPD1, SNRPG, SNRPN, SNX5, SON, SORL1, SOX4, SPAG5, SPATS2, SPATS2L, SPC24, SPC25, SPCS3, SPDL1, SPEF2, SPINT2, SPOCK2, SPRY2, SPSB1, SPTAN1, SPTBN1, SQOR, SRGN, SRI, SRRM2, SRSF6, SSBP2, SSBP3, SSBP4, SSR2, SSR4, ST3GAL5, ST3GAL6, ST6GAL1, ST6GALNAC4, STAT3, STAT5A, STIL, STK17A, STK17B, STK38, STMN1, STX11, SUB1, SUCLG1, SUMO2, SUPT16H, SURF4, SUZ12, SWAP70, SYNE2, SYNJ1, TACC3, TAF2, TAF3, TAGLN2, TAP1, TAP2, TASP1, TBC1D31, TBC1D8B, TBXA2R, TCAF1, TCF19, TCF4, TCF7, TCP11L2, TESC, TET1, TEX2, TFDP2, TGFB1, TGIF1, THEM6, TIFA, TIMELESS, TIPARP, TIPE2, TIPIN, TK1, TLE1, TLE4, TLE5, TLN1, TM4SF5, TMA7, TMBIM6, TMEM129, TMEM204, TMEM256, TMEM43, TMEM97, TMIGD2, TMOD3, TMPO, TMSB10, TMSB4X, TNFAIP3, TNFAIP8, TNFRSF18, TNFRSF1B, TNFRSF21, TNFRSF25, TNFRSF4, TNFRSF9, TNFSF10, TOB1, TOE1, TOMM6, TOMM7, TOP2A, TOPBP1, TOR1AIP1, TOR1B, TOR4A, TOX, TOX2, TP53INP1, TPI1, TPM3, TPM4, TPT1, TPX2, TRA2A, TRA2B, TRABD, TRADD, TRAF3IP2, TRAF3IP3, TRAF4, TRAF5, TRAT1, TREML2, TRIB2, TRIM59, TRIP13, TROAP, TRPV2, TSC22D3, TSPAN13, TSPYL2, TSTD3P, TTC14, TTC3, TTF2, TTK, TTYH3, TUBA1A, TUBA1B, TUBA1C, TUBA4A, TUBB, TUBB4B, TUBG1, TUBGCP6, TUT4, TXK, TXN, TXNDC5, TXNIP, TYMS, UBA52, UBC, UBD, UBE2C, UBE2D2, UBE2E3, UBE2G1, UBE2G2, UBE2S, UBE2T, UBR7, UCP2, UGCG, UHRF1, UNC119, UQCR11, UQCRQ, USP1, USP12, USP18, USP37, UTRN, VAMP1, VAMP5, VAV3, VEGFA, VIM, VIPR2, VMP1, VPS36, VPS4A, VRK1, VSTM2L, WAPL, WARS1, WDHD1, WDR59, WDR77, WEE1, WWP1, XAF1, XRCC1, YBX1, YEATS4, YIF1B, YPEL3, YWHAE, YWHAH, ZBTB1, ZBTB16, ZBTB4, ZBTB7A, ZC3H10, ZC3H12D, ZCCHC17, ZFP36, ZFP36L1, ZFP36L2, ZGRF1, ZHX1, ZMIZ1, ZMYM1, ZNF143, ZNF292, ZNF367, ZNF428, ZNF462, ZNF511, ZNF652, ZNF706, ZNF827, ZNFX1, ZNRF1, ZW10, ZWILCH

Column: JEM_20231487_TableS2.xlsx-S2C_Sheep_MAITs-Unnamed_7
Genes (254): ACOT7, ACTB, ACTG1, ACTN1, ACTN4, ADGRE5, ADH5, AGFG1, ANAPC5, APLP2, APRT, ARG2, ARHGDIB, ARID5B, ARPP21, ATIC, ATP1B1, ATP2B4, ATP5F1B, ATP5F1C, ATP5MC3, ATP5PF, B2M, BCL2A1, BPTF, BRD7, BZW1, C12orf75, C1QBP, C1orf54, CALR, CBLB, CCDC88A, CCL20, CCL5, CD1E, CD200, CD2AP, CD37, CD79A, CD96, CEBPD, CFL1, CHCHD1, CHD1, CHD4, CIRBP, CMC1, CORO1A, CSNK2B, CSTB, CTSH, CTSW, CTTN, DAPL1, DBN1, DDX21, DDX39B, DIP2B, DNAJB1, DRAP1, DYNLRB1, EBNA1BP2, EGR1, EIF5A, EMP3, ENO1, ENY2, EPSTI1, ERH, ETS1, EXT1, EZH2, FBL, FYB1, GLRX, GNAS, GSE1, GSPT1, GZMM, H1-3, H1-5, H2AZ2, H3-3A, HDAC2, HIVEP3, HMGN3, HNRNPA2B1, HNRNPA3, HNRNPDL, HNRNPM, HSP90AA1, HSP90AB1, HSP90B1, HSPA1A, HSPA5, HSPA6, HSPA8, HSPB1, HYPK, ICOS, ID2, ID3, IFNAR2, IGF2, IKZF2, IL17A, IL6ST, IRAG2, ITGB1, ITM2B, JARID2, JUNB, KCNF1, KDM5B, KHDRBS1, KLF2, KLF6, LAPTM5, LDHA, LDLRAD4, LEF1, LRRK2, LTB, LUC7L, LY6E, MACROH2A1, MAGED2, MAP1LC3A, MARCKS, MIF, MORF4L1, MRPL40, MTDH, MTF2, MYB, MYC, NDUFA12, NDUFS5, NFKBIA, NFKBIZ, NIBAN1, NKG7, NME1, NME2, NOLC1, NOP10, NUCB2, NUCKS1, NUDC, NUPR1, PAM, PARK7, PARP1, PBRM1, PDIA4, PFKP, PGK1, PHF14, PLA2G7, PLAC8, PNISR, POLR2G, POLR2L, PPIA, PPP1CA, PPP1R14B, PRDX1, PRDX2, PRKAR1A, PRMT1, PSMA6, PSMA7, PSME2, PSMG4, PTMA, PTOV1, PTPN6, RAB33A, RAN, RANBP1, RASGRP1, RBM3, RGS1, RGS10, RHOB, RNF19A, RPS11, RSL1D1, RUVBL1, S100A13, S100A4, SAMHD1, SARS1, SAT1, SATB1, SCAND1, SDS, SERPINE2, SH2D1A, SKAP1, SKP1, SLC2A3, SMARCA4, SMARCE1, SMC4, SMG1, SNRPB, SNRPB2, SNRPD1, SNX25, SNX7, SNX9, SOX4, SPCS1, SRGN, SRI, SRSF10, SRSF7, SSBP4, STMN1, SYNE1, TBC1D5, TCF3, TCF4, TCF7, TCP1, TFDP2, TIAM1, TMEM238, TNF, TNFAIP3, TNFRSF9, TOMM6, TOX, TOX2, TPI1, TPT1, TRAF3IP3, TRIM28, TSPO, TUBA1A, TXNDC5, TXNIP, UBA1, UHRF1, VIM, XCL1, YBX1, YWHAE, ZBTB16, ZEB1, ZNF462, ZNRF1

Column: JEM_20231487_TableS2.xlsx-S2D_Human_MAITs-Unnamed_7
Genes (438): AAK1, ABHD17B, ACADVL, ACSBG1, ACTB, ACTN1, ADA, ADAM10, AEBP1, AIF1, AK6, ANXA1, APBB1IP, AQP3, ARGLU1, ARMH1, ARPC5, ARPP21, B2M, BCL11B, BCL2, BCL2L1, BCL7A, BEX3, BIRC3, BLK, BST2, BTG1, BTG2, BTN3A2, C12orf57, CALR, CAMK4, CAPG, CCDC88A, CCL4, CCL5, CCND3, CCR6, CCR7, CCR9, CD1A, CD1B, CD1C, CD1E, CD2, CD200, CD27, CD38, CD3D, CD3E, CD3G, CD4, CD40LG, CD44, CD52, CD74, CD82, CD8A, CD8B, CD8B2, CD99, CDCA7, CDKN2C, CDKN2D, CEP128, CHD1, CHFR, CHI3L2, CHMP7, CHRNA3, CIRBP, CLDND1, CLEC2D, CLIC1, CNN2, COL6A3, COTL1, CPLX1, CPNE7, CREM, CRIP1, CST7, CTSW, CTTN, CXCR4, CXCR6, CYP2U1, CYTIP, DAD1, DCK, DDIT4, DDX60, DENND2D, DGKE, DNTT, DRAP1, DUSP1, DUSP2, EDEM1, EEF1B2, EGR1, EGR2, EIF2AK2, ELF1, ELOVL4, EML4, EPHB6, EPHX2, EPSTI1, ERN1, EVI2B, FBLN5, FBXL12, FDX1, FGFR1, FKBP11, FOS, FOSB, FXYD5, FYB1, FYN, GALNT7, GAPDH, GATA3, GBP2, GIMAP1, GIMAP4, GIMAP7, GLUL, GNLY, GPR171, GPR183, GPR65, GRAP2, GTF3A, GYG1, GYPC, GZMA, GZMK, GZMM, H1-2, H3-3A, H3-3B, HBS1L, HCST, HDAC7, HERC5, HIVEP3, HLA-A, HLA-B, HLA-C, HLA-E, HMGN2, HPGD, HRK, HSP90AA1, HSP90AB1, HSPA8, HSPB1, ICOS, ID2, ID3, IDH2, IDH3A, IDNK, IER3, IFI16, IFI35, IFI44, IFI44L, IFI6, IFIT1, IFITM1, IFITM2, IFNGR1, IKZF1, IL18RAP, IL23R, IL32, IL7R, IRF7, ISG15, ISG20, ITGA4, ITM2A, JAML, JARID2, JUN, JUNB, KCNJ2, KLRB1, KLRG1, LAG3, LAIR1, LAT, LBH, LDHA, LDLRAD4, LEF1, LETM1, LGALS1, LITAF, LMO7, LRRN3, LSP1, LST1, LTB, LUC7L3, LY6E, LYAR, LYPD3, LZTFL1, M6PR, MAGEH1, MAL, MAP1A, MAPRE2, MARCKSL1, MATK, MBP, MDM4, MINDY2, MSL3, MT-CO1, MT-CYB, MT2A, MTA3, MTSS1, MX1, MX2, MYB, MYC, MYO1F, MZB1, NAT14, NCOA7, NCOR2, NCR3, NDFIP1, NEIL1, NFATC1, NFATC3, NFKBID, NKG7, NOP53, NR4A1, NREP, NUCB2, NUP214, OAS1, OAS2, OAS3, OXNAD1, PAFAH2, PAK2, PARP8, PCDH9, PDCD1, PGM2L1, PIK3IP1, PIM1, PKIA, PKM, PLAAT4, PLAC8, PLSCR1, PNISR, PPP2R5C, PRF1, PRKD3, PRSS35, PRXL2A, PSMB9, PTCRA, PTGER4, PTMA, PTP4A2, PTPN2, PTPN6, PTPN7, PYHIN1, QPCT, RAG1, RAG2, RANBP1, RASSF6, RCSD1, REL, RGS1, RGS10, RHOH, RHPN1, RNASEH2B, RNF213, RORA, RORC, RPIA, RPL10A, RPL12, RPL13, RPL13A, RPL14, RPL17, RPL18, RPL18A, RPL19, RPL22, RPL23, RPL23A, RPL24, RPL26, RPL27, RPL27A, RPL28, RPL3, RPL31, RPL32, RPL34, RPL35, RPL36, RPL36A, RPL37, RPL37A, RPL38, RPL39, RPL41, RPL7A, RPL8, RPL9, RPLP0, RPLP1, RPLP2, RPS10, RPS11, RPS12, RPS14, RPS15, RPS15A, RPS17, RPS18, RPS19, RPS2, RPS21, RPS23, RPS24, RPS25, RPS27, RPS28, RPS29, RPS3, RPS4X, RPS5, RPS6, RPS8, RPSA, RSAD2, RSRP1, RTKN2, S100A11, S100A4, S100A6, S100B, SAMD3, SAMD9, SAMD9L, SATB1, SCAI, SDCBP, SELENOH, SELL, SERPINE2, SH2D1A, SH3BGRL3, SH3TC1, SHFL, SIRPG, SIT1, SLA, SLAMF1, SLC25A5, SLC35A3, SLC35E3, SLC4A10, SMC4, SMIM24, SMPD3, SMS, SNX9, SOD1, SOX4, SP100, SP110, SPN, SPRY1, SRGN, SSBP2, STAT1, STAT4, STK17A, STMN1, STOM, STXBP2, SYNE2, TBC1D19, TC2N, TCF12, TCF7, TFDP2, TIMP1, TMEM263, TMIGD2, TMSB10, TNFAIP3, TNFRSF1B, TNFRSF25, TNFSF13B, TOX, TOX2, TPRG1, TPT1, TRAT1, TRIM41, TSC22D3, TSHR, TTC39C, TUBA4A, TXN, TXNIP, UBE2F, USP18, VIM, VOPP1, WIPF1, XBP1, ZBTB16, ZFP36L2, ZNF280D

Column: JEM_20231487_TableS2.xlsx-S2G_Human_Tconv-Unnamed_7
Genes (192): ABHD17B, ACSBG1, ACSF3, ADA, ADAM10, AEBP1, APBB1IP, AQP3, ARL4C, ARMH1, ARPP21, BCL2L1, BIRC3, BMF, BTG2, CALN1, CCDC107, CCR7, CCR9, CD1A, CD1B, CD1C, CD1D, CD1E, CD27, CD38, CD4, CD40LG, CD44, CD52, CD69, CD74, CD8A, CD8B, CD99, CDKN2C, CFAP251, CHD1, CHRNA3, CLEC2D, COMMD4, COTL1, CPLX1, CREM, CTSL, CYP2U1, DAPK1, DCK, DENND2D, DGKE, DNTT, DUSP2, EDEM1, EEF1B2, EGR2, ELOVL4, EPHX2, FBLN5, FBXL12, FTL, GADD45B, GALNT7, GAPDH, GIMAP7, GLUL, GZMM, H1-0, H1-10, H1-2, H3-3B, HDAC7, HINT1, HIVEP3, HLA-A, HLA-B, HLA-C, HLA-E, HRK, HSP90B1, ID2, IDH3A, IDNK, IL7R, ISCU, ISG15, ITM2A, ITM2C, KCNA3, LAIR1, LBR, LEF1, LETM1, LTB, LZTFL1, M6PR, MARCKSL1, MDM4, MPP1, MT-CO1, MT-CO3, MTA3, MZB1, NAT14, NDFIP1, NEIL1, NFATC3, NFKB1, NFKBIA, NFKBID, NPPC, NR4A1, NUP214, PAFAH2, PGM2L1, PITPNM2, PKM, PSAP, PTCRA, PTP4A2, PTPN2, RAG1, RAG2, RASSF6, RCAN3, RCSD1, REL, REPIN1, RHPN1, RNASE6, RORC, RPL12, RPL14, RPL19, RPL23, RPL23A, RPL35, RPL36A, RPL37A, RPL38, RPL39, RPL9, RPLP0, RPLP2, RPS11, RPS12, RPS14, RPS16, RPS17, RPS18, RPS2, RPS21, RPS24, RPS25, RPSA, S100A4, SATB1, SCAI, SERGEF, SH2D1A, SH2D2A, SH3TC1, SIRPG, SIVA1, SLA, SLAMF1, SLC35E3, SMIM24, SMPD3, SMS, SOX4, SPRY1, SRGN, SSBP2, STK17A, STXBP2, TBC1D19, TCF12, TFDP2, TMSB10, TNFRSF1B, TNFRSF9, TOX2, TRAT1, TSPAN14, TXN, TXNIP, UBE2F, UBE2J1, VIM, VOPP1, XBP1, ZNF280D
